Source: Rummagene, which extracts columns of genes from supplementary tables. Genes are given as human symbols even where the study used another organism, and not in the table's order.

Genes (34): CYP2W1, DNAJC14, SLC16A11, OSBPL7, SPIB, MOGAT3, AIFM3, SPATS1, IZUMO1R, LMTK1, GPT, NAGS, FERMT2, CEBPA, PEAR1, PLD1, FITM1, CLDN11, MUC6, STIP1, AEBP2, FBXO24, FUT3, C11orf58, TLR5, PODXL, NUDT19, ARL10, PYY, OPN5, CMKLR1, LRRC41, MIOX, B3GNT9
Column: KEPI_A_2720990_SM3138.docx-1-ensembl_gene_id; KEPI_A_2720990_SM3138.docx-1-external_gene_name; KEPI_A_2720990_SM3138.docx-1-external_gene_name_1; KEPI_A_2720990_SM3138.docx-1-external_gene_name_2; KEPI_A_2720990_SM3138.docx-1-external_gene_name_3; and 6 more

Genes (33): MOGAT3, SLC16A11, STIP1, PODXL, FITM1, SPIB, FBXO24, MIOX, CYP2W1, OSBPL7, CEBPA, NAGS, ARL10, CMKLR1, LRRC41, PYY, FERMT2, GPT, IZUMO1R, AIFM3, NUDT19, B3GNT9, AEBP2, TLR5, FUT3, DNAJC14, SPATS1, C11orf58, LMTK1, PEAR1, OPN5, MUC6, CLDN11
Column: KEPI_A_2720990_SM3138.docx-1-external_gene_name_8

Genes (29): TLR5, SPATS1, OPN5, DNAJC14, OSBPL7, PODXL, IZUMO1R, NUDT19, CYP2W1, SLC16A11, LMTK1, LRRC41, SPIB, FUT3, MOGAT3, PYY, MIOX, PEAR1, STIP1, AIFM3, MUC6, C11orf58, CMKLR1, GPT, B3GNT9, FBXO24, AEBP2, FITM1, CLDN11
Column: KEPI_A_2720990_SM3138.docx-1-external_gene_name_9

Genes (26): PODXL, CMKLR1, TLR5, IZUMO1R, SPIB, OSBPL7, STIP1, FITM1, AIFM3, SLC16A11, MUC6, B3GNT9, AEBP2, SPATS1, LRRC41, PEAR1, OPN5, MOGAT3, NUDT19, DNAJC14, CLDN11, MIOX, FUT3, LMTK1, C11orf58, GPT
Column: KEPI_A_2720990_SM3138.docx-1-external_gene_name_10

Genes (24): PEAR1, NUDT19, MUC6, LRRC41, AIFM3, SPATS1, TLR5, OPN5, OSBPL7, SPIB, MOGAT3, STIP1, AEBP2, SLC16A11, FITM1, B3GNT9, DNAJC14, CMKLR1, GPT, MIOX, CLDN11, PODXL, FUT3, LMTK1
Column: KEPI_A_2720990_SM3138.docx-1-external_gene_name_11

Genes (30): THRSP, ARPP21, RREB1, PTH2R, MAB21L3, CMTM2, ADCY4, S100A5, RYR2, TGM1, VWA7, BHLHE23, UPK1B, GABRB2, ZNF835, HNF1B, MS4A4A, SORCS1, DNAH8, DUSP2, WT1, ZNF177, CD81, TMED6, HRNR, AQP9, PDE4B, C11orf42, CFAP44, PLA1A
Column: KEPI_A_2720990_SM3138.docx-2-ensembl_gene_id; KEPI_A_2720990_SM3138.docx-2-external_gene_name; KEPI_A_2720990_SM3138.docx-2-external_gene_name_1; KEPI_A_2720990_SM3138.docx-2-external_gene_name_2; KEPI_A_2720990_SM3138.docx-5-Gene; and 1 more

Genes (53): ANKRD40CL, ADAMTS2, CES5A, LGALS7B, TMEM220, PTPRF, PLA2G2A, RNASE8, CCRL2, ARSH, PHGR1, NPSR1, ADAM12, IRX6, PPP1R16A, FAM3D, GNG4, IGFBP3, PRF1, MX2, RYR3, FAM151A, VAMP5, ADGRG7, SEL1L3, LAMA1, ERN2, ALPI, BTNL8, PNLIPRP2, TFF1, NQO2, ZSCAN1, BATF, GDF2, CLEC4F, REG4, ATXN7L1, FXYD6, PHACTR2, ABCG5, ZNF667, MBOAT4, ZNF471, LGALS4, SCNN1D, THSD7B, GUCA2A, CSF2, GABRG3, IGSF23, SLC6A11, SFRP5
Column: KEPI_A_2720990_SM3138.docx-3-ensembl_gene_id; KEPI_A_2720990_SM3138.docx-3-external_gene_name; KEPI_A_2720990_SM3138.docx-6-Gene

Genes (20): OSBPL7, ARL10, CLDN11, FITM1, PODXL, LMTK1, NUDT19, MUC6, MOGAT3, MIOX, AEBP2, FUT3, CMKLR1, PYY, DNAJC14, SLC16A11, LRRC41, CYP2W1, STIP1, AIFM3
Column: KEPI_A_2720990_SM3138.docx-4-Gene_1

Genes (18): CMKLR1, MIOX, LRRC41, OSBPL7, DNAJC14, AEBP2, CYP2W1, MOGAT3, PODXL, AIFM3, FITM1, FUT3, LMTK1, PYY, CLDN11, MUC6, SLC16A11, ARL10
Column: KEPI_A_2720990_SM3138.docx-4-Gene_2

Genes (28): CFAP44, ZNF177, PLA1A, ADCY4, BHLHE23, TMED6, THRSP, PDE4B, UPK1B, RYR2, S100A5, MS4A4A, VWA7, RREB1, C11orf42, DNAH8, WT1, ZNF835, MAB21L3, SORCS1, PTH2R, DUSP2, HNF1B, HRNR, GABRB2, AQP9, ARPP21, TGM1
Column: KEPI_A_2720990_SM3138.docx-5-Gene_1

Genes (26): SORCS1, MAB21L3, ZNF177, GABRB2, C11orf42, ADCY4, S100A5, PTH2R, RYR2, TGM1, ZNF835, WT1, PLA1A, VWA7, MS4A4A, AQP9, THRSP, DUSP2, RREB1, BHLHE23, TMED6, HRNR, UPK1B, DNAH8, CFAP44, HNF1B
Column: KEPI_A_2720990_SM3138.docx-5-Gene_2

Genes (20): PLA1A, DNAH8, UPK1B, PTH2R, ZNF835, THRSP, GABRB2, ADCY4, S100A5, HRNR, TGM1, RYR2, HNF1B, RREB1, C11orf42, TMED6, SORCS1, WT1, MAB21L3, VWA7
Column: KEPI_A_2720990_SM3138.docx-5-Gene_3; KEPI_A_2720990_SM3138.docx-5-Gene_4

Genes (19): HRNR, RYR2, ADCY4, PTH2R, UPK1B, MAB21L3, WT1, THRSP, S100A5, TMED6, GABRB2, DNAH8, VWA7, C11orf42, TGM1, HNF1B, SORCS1, PLA1A, ZNF835
Column: KEPI_A_2720990_SM3138.docx-5-Gene_5; KEPI_A_2720990_SM3138.docx-5-Gene_6; KEPI_A_2720990_SM3138.docx-5-Gene_7; KEPI_A_2720990_SM3138.docx-5-Gene_8; KEPI_A_2720990_SM3138.docx-5-Gene_9; and 3 more

Genes (18): GABRB2, DNAH8, HNF1B, S100A5, THRSP, SORCS1, UPK1B, ADCY4, WT1, TMED6, PLA1A, VWA7, MAB21L3, PTH2R, C11orf42, RYR2, TGM1, ZNF835
Column: KEPI_A_2720990_SM3138.docx-5-Gene_13; KEPI_A_2720990_SM3138.docx-5-Gene_14; KEPI_A_2720990_SM3138.docx-5-Gene_15; KEPI_A_2720990_SM3138.docx-5-Gene_16; KEPI_A_2720990_SM3138.docx-5-Gene_17; and 2 more

Genes (20): CEBPA, PODXL, CYP2W1, SPIB, FERMT2, OSBPL7, MUC6, AEBP2, SPATS1, CLDN11, AIFM3, LRRC41, CMKLR1, STIP1, ARL10, FUT3, LMTK1, TLR5, FBXO24, PLD1
Column: KEPI_A_2720990_SM3138.docx-11-Gene

Genes (20): BHLHE23, CMTM2, CD81, ADCY4, MS4A4A, C11orf42, WT1, DUSP2, ARPP21, HRNR, PLA1A, TMED6, PDE4B, HNF1B, UPK1B, S100A5, DNAH8, RREB1, ZNF177, VWA7
Column: KEPI_A_2720990_SM3138.docx-12-Gene

Genes (39): ZNF471, PHGR1, ZSCAN1, ADAM12, FAM3D, PRF1, GDF2, NQO2, ERN2, CLEC4F, THSD7B, BATF, BTNL8, PLA2G2A, FXYD6, CSF2, LAMA1, ATXN7L1, TFF1, REG4, TMEM220, VAMP5, ZNF667, SEL1L3, CD40, MX2, CCRL2, GNG4, ADAMTS2, SFRP5, PNLIPRP2, PTPRF, ADGRG7, LGALS7B, LGALS4, GUCA2A, PHACTR2, FAM151A, IGFBP3
Column: KEPI_A_2720990_SM3138.docx-13-Gene

Genes (51): PHGR1, PNLIPRP2, GUCA2A, ADAM12, PPP1R16A, GNG4, ABCG5, ATXN7L1, LGALS7B, BTNL8, TMEM220, SLC6A11, PRF1, NQO2, GABRG3, THSD7B, GDF2, MBOAT4, ADAMTS2, ZNF667, ADGRG7, LAMA1, SFRP5, ZSCAN1, IGFBP3, ANKRD40CL, ERN2, ZNF471, SCNN1D, IRX6, MX2, ALPI, PHACTR2, SEL1L3, FXYD6, RYR3, FAM151A, REG4, ARSH, IGSF23, PLA2G2A, CLEC4F, BATF, RNASE8, FAM3D, LGALS4, CSF2, CCRL2, NPSR1, VAMP5, TFF1
Column: KEPI_A_2720990_SM3138.docx-16-Gene; KEPI_A_2720990_SM3138.docx-16-Max_SD_NP-PROMOTER

Paper: PMC13540201
